Source: Rummagene, which extracts columns of genes from supplementary tables. Genes are given as human symbols even where the study used another organism, and not in the table's order.

Genes (9): ANKRD11, CLSTN3, CLUH, CSAG1, SLC11A2, STXBP6, TMT1A, TNRC6B, TPTE
Column: v1.xml-Table_1-Unnamed_0

Paper: PMC13516443
